Source: Rummagene, which extracts columns of genes from supplementary tables. Genes are given as human symbols even where the study used another organism, and not in the table's order.

Genes (1821): SLC35F1 ABCA6 PAOX AFAP1L2 RND1 MYOZ2 TSPAN19 SLC7A8 EFHC2 NECAB2 PRRX1 FXYD4 FST TCAF2 MYO3B PHKG1 COL4A2 CHST1 ARL9 IL27 THBD ALDH5A1 GPNMB NFIL3 CX3CL1 AGAP1 CTXN1 IPO4 GPR153 PHEX FAT3 FAS GBP2 HAS1 BTN3A2 ERLN UBL4B TCFL5 R3HDM1 SLC46A1 ANKRD18A SH3BGR TRIM67 C1S DGLUCY SLC16A8 AP5B1 KCTD17 ZBTB18 MDK GGT5 NKX6-2 DAAM2 UHMK1 THEM6 IDO1 BATF2 PCDH18 SLC37A1 SLIT1 BMP1 PDGFRA SPOCD1 SPTBN2 IFITM10 SYNM MRGPRE AIM2 HEBP1 XKR7 PDGFRB OGFR FAM178B EZR ZBTB42 LPL SLC30A2 PSMA4 ZNF285 RNF213 MAFA SMOX XPNPEP1 GADD45A SUSD6 CYSLTR2 DDAH1 CRACDL HAMP FGF1 NOCT ADAMTS8 KHDRBS2 CACNG4 CRMP1 ASB1 LIMK1 CHRNA1 ANGPTL2 NUB1 GNG11 BEST1 PSMA3 MTUS2 WDR45 HHEX CXCL12 AK1 FBXO6 CERCAM EIF5A SYNE1 PRDM12 TENT5A C3orf38 FCHO1 PLEKHN1 KIRREL1 HORMAD1 ANKRD33B PRRT2 DCBLD1 ECHDC1 HS6ST2 TRIQK NDP STXBP6 IL3RA LARGE2 KLF5 ARHGEF11 SOAT1 SERPING1 COL4A3 MYT1 GLP2R FNDC5 MAB21L1 SPEF2 CHRD HELZ2 WDR41 TMEM178B MCL1 ART3 COL11A2 SIMC1 EDNRA SNORC CNRIP1 METTL24 C10orf67 KARS1 PLEKHA4 VRK2 ARHGEF10 SLC12A7 LRRC70 KHK TNFSF10 CABLES1 SMIM14 IFIT2 C4B VSIG10L FEM1C NR2F2 H2BC15 RASL12 WDFY1 CDON SHISA9 DNALI1 HOMER1 PRSS48 CYTH3 TSHZ3 MOB3C NPR1 SHISA3 PPP1R14A GDPD5 DNAJB2 BAZ2A BMPR1A CHCHD10 PROB1 PRRX2 MBNL3 MCC RPL37A TMEM59L CMPK2 DBNDD1 DOP1A HEXD DNAH17 N4BP2 GPRIN1 TBXAS1 FUT5 PLCD3 PLA2G2C HLA-F ISG20 DOP1B GREM1 CHST6 SOX13 CNPY3 RASAL1 MLF1 GSDMD IGFBP7 XBP1 CASP7 DNAH2 TSPAN1 POU2F2 SLCO3A1 PLXND1 POU2AF3 TAMALIN HCAR2 AQP5 HRH2 ETV6 HHLA2 WNK2 CFTR UBR1 LGALS14 ZNF878 KCNE5 PNMA6A PTGIS NPR2 NPC1L1 PCDH17 IFI35 PCDHB6 SNAP91 AMPH ACTRT3 CHI3L2 BEND6 POLR3G CMTR1 TBX18 CSTA PRPH DYRK2 ABTB3 IFIT3 PHC3 AIPL1 GABRE PHTF1 PGM5 SLC12A3 HPGDS ZBTB7C ANTXR2 ITK PFKP CTRL TRAPPC3L CELF3 E2F5 MICAL2 GPR174 TVP23A GPR179 HES7 RIMKLB KLHL35 CA13 SLC28A3 TRIM25 SYNPO2 OPTN MAX CALD1 FNDC7 GALT EXOSC5 GSTK1 TRIM63 BDH1 ANKFN1 COX8C CCDC160 RIN2 LRRC32 TSPAN8 BMAL2 GBP6 RASA4 LRIG3 L1CAM PSMB10 LRRC27 KCNIP2 CD1C CACHD1 HMCN1 STX1B CASS4 AOAH P4HA2 PDE1A OPALIN KCNK4 POTEI OR52N4 APOBEC3G WDR49 TCP11L2 LRRC39 HSPA2 ANGPT2 SLC25A27 FBXO5 MACROD1 S100A1 KLHL31 ZNF711 CAMKK1 DAB2 CSF1R RPL6 S1PR1 DRC11L IRX1 BOK NGEF NHLH1 ENTPD3 TBX2 PARP3 DIRAS1 CSRP2 CD163L1 FOXL1 CHRM3 SRPX APOBEC3A CXCL10 KIAA1958 ADM2 GALNT18 C1orf21 GAB2 FBLN5 DHX58 DTX1 TEAD2 PSMB9 BHLHE22 SCEL FLT3LG ESR2 PSTPIP2 NEUROD4 WWTR1 MTURN MORC3 COL4A4 LRRN3 ANKRD22 UPP2 PSME2 ANGPT4 PAPPA2 FAIM2 BEGAIN GOLGA8B EEPD1 PRSS21 LPIN3 CACNA2D1 CCR7 ATG2A FZD5 CD163 CLMP HCFC1 PCNX4 CD101 HLA-DQA2 ARRB1 KCNH1 SFTPC TCTN2 GPR135 ZNF432 ACSL6 UTRN MPZL2 ADGRF3 SAMD11 TPBGL ISOC1 H2AC18 PSEN2 MISP3 COPZ2 CLVS1 STMN2 TACR3 JAG1 RBP4 STKLD1 PRKAR2B CHCT1 SFRP1 N4BP3 TP53TG5 RTN4R PTGES GUK1 ERMP1 MYLIP PABPC4 AGBL2 HHIP PIGZ SERPINI2 CES3 NANOS1 RBPJL LRAT OVOL1 PSG1 ADAMTS3 NPTXR TNFRSF10D SOX11 BNIP3L POU2AF1 KIF3B FLYWCH2 ADAMTSL5 CTSO KLK2 XKR6 KCNMB2 GREB1L FSCN1 RTKN WNT11 SPMAP2L FCGBP SHISA5 CPN2 ZNF697 AASS ATXN7 CAPS2 FN3K PWP2 CSAG1 USP42 SIX1 FAM47E DCBLD2 MAPK4 RAB23 RAD9A RAD9B TNC TFCP2L1 LRP2BP IL33 PALM2AKAP2 CXCL11 RAB33A EXOC3L1 HLA-C RNF19A C19orf12 PABIR3 NEMP1 NIBAN2 ZNFX1 LCTL RSPO2 CLEC4A WNT5A PRR18 MYOM1 HS3ST2 GPR55 PAK1 BRINP1 HBEGF CSAG3 WFDC2 FBXO47 CFAP54 TRABD2A GRK5 ECHS1 DIPK1A SLC17A6 PDE6B FAT4 OTUD4 RNASE3 FETUB SHFL COL23A1 FGL1 APOL4 CSAG2 RAB8B JADE2 VWCE ADAR DHDH SKIDA1 BBX SRGAP1 TMEM179B BEX1 ZNF774 OR52P1 CREG2 CTLA4 ITGA10 PYCR1 RAB3B OXCT2 NUAK1 DPY19L2 CASZ1 IRF3 F2RL3 ALOX5AP FBXO33 MOCOS LRP2 VWA3B TENT5C TMEM171 S100A14 PYGL TRPC4 SLA MMP11 FCAMR TLCD1 PML GLIPR1 CASTOR1 RHOB CD38 DNPEP FOLR2 MALT1 ABCB9 WDR25 ACADS CCL5 CD74 KRT7 IL10 CD93 ARF3 HLA-B RFX3 TTLL6 ONECUT2 PCP2 NAV3 MAJIN OR56B1 HMGA2 GASK1B PIK3IP1 RPL5 GADD45G LEF1 M1AP STAB1 NRK ABCB1 ADAM11 UCP2 VEGFD LOXL1 AP1G1 SLC25A28 CCDC50 MAP3K15 ITGA2 TEP1 TPPP3 RUNDC3A CALHM5 CYP39A1 FBXL14 VPS9D1 GAD1 COL9A3 KDM7A CYP27B1 IL7 PLCXD3 IRF7 PPL OCIAD2 PLA1A NETO2 LGALS12 ALX3 SERPINF1 SACK1C SP100 SLPI TYRO3 GPR151 PROSER2 NNMT USH1C ZNF492 LYVE1 TMEM145 RGS5 GOLGA6L9 PPP1R3G GRIP2 ARSG SLCO1A2 HLA-DOB USP15 DCN TMEM179 SH3RF1 THBS2 HAS2 DCAKD BIRC3 SOX15 GCH1 RHOXF1 APOBEC3D PKD1L2 RBMXL2 EGFR CD300LB APOL6 CAPS UST LGALS3BP DUSP5 CIBAR1 CENPO PUM3 GJD3 HERC6 FBXO39 ASIC1 GPR34 STAT1 ITPRID2 GBP7 S100A13 ARHGDIG BATF3 TH CCNB3 MS4A4E NPIPB6 ZNF385B SLAMF7 RPS6 PRRG4 VEGFA ADAMTS6 PXDN CD180 EIF4EBP1 RNF31 NRG1 IL15 PSME1 RASGRP3 GPR137B ABCC8 SLC25A22 ZNF708 NUCB1 SLC1A2 ZNF841 SPATA24 RAVER2 ATP8A2 SMOC1 UBA6 NKX3-1 EPB41L4A TLL2 EXOC3L4 PRG4 NASP KIAA1217 ASB4 AP1S3 TGIF2 ACY3 RAP2C RIMS2 APC2 CLEC6A KIAA0319 SMAD1 RIPK2 SRPK2 NXT2 RGS18 ZEB1 RIPK1 SYNPO RBM11 KLF15 KCNJ14 SLC23A2 DIPK2B DNER BTBD16 MBD5 CXCL6 BTC ALOX15B RFX5 GALNT12 MCCD1 IDNK TEKTIP1 ERP27 TMEM37 PPFIBP1 TEX15 CCND1 LAP3 SORBS3 DNAH3 PDE7B EMILIN3 SMYD2 ASCL1 HHATL CFAP276 IRAG1 MCM2 TAPBPL ICAM1 WNT5B MRC1 MYO18B LHFPL1 CADPS2 CRYBG2 DNAJC22 NT5DC3 ZNF667 VTN WWC1 LRP11 RHPN2 FAR2 AVPI1 PKD2L1 HLA-E MRAS SP140L GLCCI1 KCNJ9 ATP13A4 CCDC158 GRM4 CABYR SOCS1 APOL2 RABGAP1L MYRIP SP7 SLC47A1 ARRDC4 ALDH1L2 PRRT4 ZNF618 TFRC CHAF1B ACKR3 FOXN3 SLC2A10 CPEB3 SCN2B NBN SYBU CBR3 PLAAT4 CPT1A ZBTB8A FABP1 RAB31 RGS9BP NKAIN3 E2F7 SOX2 FBXO25 KCNK7 MRPS18A BRCA2 GPR85 FNTA TANK VCAM1 PTGS2 SPATA1 KCNH7 SOX21 SYNE3 CNTNAP3 TUBB4B CPA6 KCNJ15 IGF2 VAMP5 LGI4 MS4A4A PPM1E NACA2 CCDC163 CLVS2 PLCE1 B3GALT2 PLA2G15 PDZK1 CDC42EP1 RUBCNL DNMBP NT5M EPHA7 ABCB11 AVPR1A ARF6 EGFL8 NLRC5 CPVL ZBP1 CSPG5 SYT15 KIAA0040 ZCWPW2 PI16 NCAM2 PTN ERAP2 CSRNP2 CCSAP OFD1 CAV2 EIF5AL1 KCNG1 TBX21 APOBEC3F BNC2 GLIPR1L2 PHF11 IFIT5 MT2A PARP9 CDK19 BRI3BP POLA2 OASL KRT8 RTN4RL1 ANGPT1 EFCAB8 MYC DMTN RNF43 RMI2 SPTA1 AK7 IL31RA IDO2 CITED4 GNB3 PTPRT F12 DDX60 CEP57L1 DCHS2 FAT2 WNT4 GAPT GUCY1B1 RBCK1 SSTR2 C6orf62 BANK1 PATL1 ABLIM2 ATP10A SEMA3B SETBP1 TBC1D8 PTK7 ARHGEF4 NEK10 B4GALNT1 FZD7 NENF ALDH2 PVALB TNFAIP2 GBP1 IGF1 FOXD3 DGKG SVOPL FKBP11 COL22A1 DUSP8 PRKCG DECR1 PRCD CAPN8 UBA7 RASGRP1 SYT3 IL12A DHTKD1 C4A MAB21L2 RGCC LYPD1 POLN CR2 CD2AP GAL3ST3 CIITA CDC42BPG MORN5 APOL1 RAB27B CCDC184 SHISAL1 HELB OSBPL6 NKAIN1 KCNJ5 CYP21A2 BNC1 MSC ELAVL4 SOX5 GRIK5 SHB CERK MAP1LC3A EIF2AK2 CD274 RMND5A NFE2L3 PRMT6 IL36G ROBO2 RELL1 FIBCD1 C1QL1 FABP6 PARD3 IL17RC SCYL3 ARHGAP20 SYNE2 C1orf56 FAM177A1 EFEMP1 TRPM8 ALDH4A1 GLDC FAM169A CLN8 HAGHL SEMA3F MAPK11 P2RX1 P2RX7 ROM1 ANPEP CLEC2B IL16 GPIHBP1 MLKL TNFAIP6 TASOR2 VCPIP1 CDC42SE2 TMEM92 LSMEM2 NLRP14 SLC7A5 C1orf167 NSG2 CCDC134 RUBCN RNF183 PDLIM4 AMER1 CKMT1A CLEC4D CEP162 GALNT2 C6orf141 ADORA3 GLI3 BEST3 CCL23 FBXL7 KAZN ZNF107 SLC2A13 LAG3 IFIH1 EFNA3 QPRT SNX31 KIRREL2 DEPDC7 HRCT1 LAMA1 PARP8 MYBPC2 ISM2 CMTM4 KCNH3 ZNF850 NSUN7 CDX1 RAB39B HNMT NUDT10 CEACAM1 ARMH1 FRRS1L TP53INP2 DGKH TRAFD1 PDIA3 CD46 RTP4 CHD5 MYH7B PRSS53 UNC5B BCO1 ANKFY1 TRIM69 FBXO27 TRHDE ISG15 SAMD4A NLRP12 S100A9 CCNA1 SNTB1 IRF9 TAP2 FANCA LRRTM2 MUC16 TRIM22 CR1 LEMD1 ZNF366 LAMA3 NOTCH3 PHACTR2 CNTLN NR2F1 MAEL ARID3C PACSIN3 NLRP1 MTCL1 NOC3L SLCO5A1 CCDC80 PIK3R3 SMCO2 PDP1 PANO1 CPXM1 CIMAP3 STAP2 SCPEP1 GPR139 SLC27A1 EBF4 NPTX1 KPNA5 MUC1 DAPK2 NRIP3 MIOX GBP5 EIF4E3 SPEF1 PARP14 ACKR2 CAMK2N2 C2orf72 MTG1 CCND2 ITPKB CYLD IL15RA CORO2A RIGI GJC3 LGALS13 SLX1B STARD4 GPR39 IL17RB DGKI BMP8B LIPG IL18BP RND3 RUFY4 LRRK2 CR1L TCEAL7 ABCC3 ELK4 PPARG TAP1 MYLK TRIM56 EML1 DOK2 LYZ C22orf23 AK5 IPO13 EFCC1 CALCOCO2 INHBA FGF22 GALNT15 REC8 WDR72 DTX3L SMPD3 GBP4 NUDT8 THBS1 CALHM6 OPRL1 RASGEF1C CKMT1B HSD11B2 NT5E AZIN2 ST8SIA5 TOGARAM2 TRAF2 KCNT2 PLEKHA2 RIPPLY2 YAP1 NUDT13 C11orf24 TMCC2 TMIGD3 PCYT1A HGF TMX1 DNAJA1 LRRC61 HR NTNG2 NINJ2 ETV7 YEATS2 CREM FSIP1 FNDC4 THPO TFPI2 SPNS2 EBF3 DND1 DDX60L DMBT1 CD28 GCNT1 NGF STIMATE SAMD9 TBK1 PLCB4 NFATC4 FBN3 RBMXL1 RALGPS1 SKA2 CHN1 N4BP2L1 CHAC1 HMGN5 LGI3 CDHR3 TRIM47 RPL26 EPHA4 RASSF8 ARHGAP26 MREG CRIP3 FGB KCNQ5 SLC35F3 S1PR3 MFSD2A L3HYPDH SLC18B1 COL17A1 CPB1 PLSCR4 EXT1 ITGA1 SAMD9L ALDOB CFLAR SLC17A8 RHOG SNX10 KRT6B FOXD1 CNTF DYNLT1 ARHGAP22 FGF2 NDUFA9 ST3GAL5 ESR1 AKAP12 TYMS TAGAP TMPRSS9 DNAH7 RADX CLCN2 PPIC RNF114 ZC3HAV1 STUM TJP3 LRRC66 TMPRSS11F PSRC1 WDR86 TUBA4A GOLM1 KIF24 TRIM50 AFF1 SERPINA3 TLR3 KALRN CCDC177 TENT4A MUC5B TG ZNF267 PARP12 FHDC1 SLFN12L CYB5R2 TGFB3 MYOF CX3CR1 RORB MROH7 TESC NEDD9 TUNAR SUCNR1 PLN USF1 FLT4 DMRT2 SLC22A6 C5orf15 NTNG1 PDE8B KCNJ1 ABCC11 TIGD4 ITGB4 APOL5 CGREF1 CPZ SMC4 GATD3 BLVRA PPP2R2C CDK20 CLSTN2 ARHGAP29 UNC5C DSP PARP11 OTOA SCN7A CCDC194 CACNA2D4 SYCP2 PTPRB SOBP SBNO2 ISM1 PLEKHS1 TMEM150C TMEM121B PSMA6 SNTB2 NXF3 XRN1 IFI27L1 PHGDH WDR75 PSMB8 NT5DC2 ENPP3 CLTCL1 SEMA3D DLG3 CHMP4C LIPA TICAM2 LRRC15 CRYAB BTN3A3 APCDD1L BAZ1A IGFL4 GUCA1A DDIT4 HECW2 TIA1 TMEM42 CRIM1 NOL4 CSF1 CLGN HAUS7 TFAP4 WFIKKN1 HPR RHEBL1 RBP1 RXFP1 IFT81 NME8 PHLDA2 ERMN STX11 RETSAT FAM120C NDRG2 FRMPD3 MADCAM1 SMO GABRA3 RIIAD1 PSMA2 LDLRAD2 UBXN4 TRIM17 FAM171B H3C10 STAT2 VNN2 KIAA0408 PALMD DYRK3 SERINC2 MAGEH1 TBXA2R MRPS33 RALB DES PAX5 ANO4 KIF4B ARHGAP10 CERS1 OR52K1 KCTD14 DCC TLR5 ASPHD2 ACOD1 TRIM14 JAM2 KCNC3 CNTNAP3B TCEAL5 NHS SLC2A11 MIPEP CFP FCGR2B LTA4H ASCC3 TXNDC2 SMYD1 NPIPB7 MT3 CFAP61 GPR176 ITGA6 IL12RB2 RPS17 GRIN3A TRIM26 ELAPOR1 PAPPA ITGA3 IL2RB FLCN OVGP1 BEND4 NMI S100A3 HMGA1 PRKCB PPA1 NUDCD1 MT1A RSAD2 CHRNA6 MEI4 CP CRYBG1 PLAAT5 RERE NDRG1 LRRC4C BTBD17 APOL3 MCOLN3 TAFA4 RNF24 TMCO4 TMEM140 IZUMO4 FANCF NTN4 NLRP2 IGFBP4 C2orf92 DRC4 LGR5 TMEM60 SYT4 LY86 DPYS MRO FCGR2C CCDC73 RAB24 EVC2 ATG9B PLXNA2 GPT CIROZ ADISSP SECTM1 MT1M MYO5C RSPO3 TNFRSF12A KANK2 PARP10 SPP1 RCAN1 PTPRM CA12 MAL SNTA1 SP110 BCL11A TRABD2B LRRC75A STX17 CCDC8 OPCML ACSS3 NRG3 GNG8 PI15 LRFN1 TFAP2E RALGPS2 NTM TUSC3 SP5 THEMIS ELK1 MS4A6A SPATA12 MYH16 YPEL1 CDKL2 RAPGEF2 CXorf38 L3MBTL4 GLIPR2 DZIP1 FN1 CYTL1 NOTCH4 SVEP1 BTN3A1 RNF112 IL17D TMSB15A XPOT ZFHX4 SSBP3 GSTO2 PARP4 CNTNAP4 IL34 AZGP1 UBE3D TESPA1 DRAM2 MYCBP2 EFCAB11 SLC25A48 ARHGEF37 STEAP4 CLEC11A PARVA TRAF5 KCNK10 CLEC18A TSHZ2 FOXF1 KLK10 MATN4 CFAP95 P2RY14 TFR2 DENND5A NKX2-4 UBE2L6 PSD2 MAT1A RNF122 SCUBE2 BEX2 COBLL1 ARHGAP39 CLEC19A SLC47A2 ARHGEF25 DKK1 C1R LMO7 IRF2 IRF1 PMEPA1 NREP IKZF2 HLA-A CCDC71L SLC7A1 ELN CGAS VKORC1 PMAIP1 TREM2 FLNC SLC25A19 USP2 TIFA TRAF3IP2 HDX EPS8L2 PELI1 NIPSNAP3A ALPK1 BRINP2 AR STEAP3 SRRM3 HNF4G S100A16 ZC4H2 ADCY5 VXN RMP24 CCDC149 CTSF C1RL RCN1 BTN2A2 FCRLB SFMBT2 TREML1 CSMD2 MC5R DAB2IP CNOT2 CARMIL1 TSPAN9 MMP3 LCN15 ICAM4 UBE2QL1 KATNAL2 ABCA9 ETFB ODF2L SLC50A1 SLC11A2 HAPLN1 EIF1 FAM89A NECTIN2 HPDL LARS2 BACE2 OR52K2 GPR155 TRIM5 B4GALNT4 GOLGA7 TSC22D1 ADD2 RNASE2 LHPP LSR CDCA7 SMIM10L2B TNFSF15 EHF RAB37 CDC42EP4 GPRC5A ZPLD1 MED12L CIDEB JAK2 TGM2 KYAT3 EDA ANKRD18B SPTLC3 BCL2L14 SIPA1L1 ABHD16A GSTM3 TCEAL2 MINDY1 FBXO31 ALDH3A1 CLSTN3 ZNF804A MMD FAM111A TWIST1 CD40 ANXA9 NOD2 LMNB1 RTN2 SRSF12 DRD2 SOX4 DSCAM CDC20 GPR22 ZNF462 SLC6A8 KLHDC8A CXCL9 FGF7 KAT6B MTHFD1 SLC24A4 ITPKA TFAP2C TRANK1 SPDYE4 ID3 MYO1B ATP6V0A2 TAPBP HOXB3 RASD1 PLPP4 LY6G5C UBD A4GALT ADRB2 DNAH5 TCF24 EPHX1 CLDN9 RPL23 ITPR3 WARS1 POU3F2 ABI3BP GGTA1 RDH11 NOD1 NELL1 CPNE8 KCNJ11 TMSB10 CSF3 TMEFF2 SERPINB8 IMPDH1 DPEP2 ERAP1 SLCO2B1 PLAT RHOD FNBP1 C3orf80 GPAT3 TOP1 SCO2 SLC25A29 CLDND2 EVI2A CYP2U1 SHISA7 FRMD3 CFB CCN1 TFAP2A UBR2 IFITM1 MOV10 LARP6 HSPB7 GPD2 BCL6B CD36 AMDHD1 OAF S100A4 SPATA18 VAMP1 SCCPDH LRRC55 VIL1 ARMCX2 AJAP1 DGKD B2M KIAA1614 APBA1 GEN1 KRT83 CD9 MPPED2 EID3 CCDC7 TMEM221 TENT5B GTPBP1 VWF MMP8 RABGEF1 HS3ST1 LRCH2 RFC1 ABCG2 GINS4 TRIM21 IL12RB1 NIBAN1 PLEKHF1 FAM133A TMEM132E TDRD12 HIPK2 TESK2 ATP11C ADAMTS9 BCO2 HAPLN3 ARK2C RNF19B IL32 CAT GBP3 JPH4 TMEM117 MMAA DESI1 CUBN RDX
Column: 12974_2026_3753_MOESM1_ESM.xlsx-Sheet_4_IFNG_pvalue_FC-Symbol

Genes (684): SLC22A6 THBS2 CDKL2 KCNJ11 TAFA4 USH1C ASB4 RABGEF1 SPP1 DRD2 HHIP P2RX1 FUT5 DNAJB2 MMP8 TAMALIN ARHGAP39 CR2 NTM GPR34 SLC25A19 PLCXD3 RIPPLY2 FAIM2 ATG9B TSPAN19 EFCAB11 USP2 PHKG1 RTN2 PVALB CACNA2D4 ARSG ALOX15B CPVL TMPRSS11F BDH1 PYCR1 CCDC163 GPIHBP1 GPRIN1 MRO BNC2 SH3RF1 SLC47A2 CLEC19A ACSL6 TDRD12 M1AP HSD11B2 CR1 PNMA6A SLC47A1 ATP8A2 ALDH3A1 CD180 SRPX PRR18 KCNG1 MYOM1 TCP11L2 CNTNAP4 CORO2A HS3ST1 CAT ARRB1 BNIP3L H2BC15 ANGPT4 EDA ALDH4A1 RAB33A OTOA BRI3BP RGS18 GADD45A MYOZ2 ADCY5 FSCN1 IL17D ZNF667 BMP8B TESC SLCO1A2 ISM1 MT3 CREG2 GLIPR1 TYMS LGI3 TCFL5 PHEX RPL37A DAB2 GALNT18 LTA4H GLP2R FABP1 CIROZ HAS1 KIAA0319 UPP2 LCTL ADISSP RHOG IPO13 RPS6 AK5 KATNAL2 VTN TFAP2E ALDOB SH3BGR CD93 SNX31 SPEF1 NUAK1 MICAL2 RCAN1 GPAT3 SHISA7 CIMAP3 WNT11 PTPRB TBXAS1 KAZN ITPKA TMEM42 SLC25A29 SPATA18 RBPJL HAUS7 TRPM8 TMEM59L HECW2 NUDT13 BCO2 PRSS21 HPDL SYNM IGFL4 MMP11 RTN4RL1 RASGEF1C MTUS2 SACK1C NKAIN1 FAM47E SVEP1 LIPA TACR3 SOBP APC2 STAB1 LGR5 SNAP91 NPIPB7 SLC16A8 ADORA3 CPN2 SERPINA3 RBP1 CLEC4A CYTL1 CD163 RASAL1 CYTH3 BEX1 ZBTB8A GAB2 GPR55 HIPK2 EHF FCGR2C GATD3 CX3CR1 ERLN GAPT UNC5B CERCAM ENPP3 RIN2 TMCC2 ARHGEF37 ARHGAP22 SLC46A1 OXCT2 IMPDH1 TRABD2B ARHGAP26 ZNF850 SLC7A1 VSIG10L IDNK KCNK10 SCCPDH PLA2G15 SERPINF1 DGKI BEST1 AK7 IZUMO4 TSPAN1 PSD2 MTURN CAPN8 SERINC2 CSMD2 CD300LB MEI4 TSPAN8 KCNJ9 SLC23A2 NGEF SLC27A1 SOX15 DMTN SLCO3A1 C10orf67 LARP6 MAFA TRIM50 CHAC1 PCP2 RUNDC3A PRKCB PPP1R14A SLC2A11 CCDC149 GNB3 LRRC15 CRYBG2 KCNJ1 WFIKKN1 EIF1 ALDH1L2 PKD2L1 TMEM132E ALOX5AP LGALS12 CRACDL CHST1 AJAP1 SP7 RPL6 CD101 TPBGL CCDC158 FCRLB BEND6 MACROD1 SLC7A8 E2F7 PIK3IP1 PLA2G2C LRAT DOK2 SMOX SCN7A UBE3D STKLD1 NENF EIF4EBP1 CHST6 ETFB COL17A1 GDPD5 UCP2 SLC11A2 DUSP8 GPR85 PPP2R2C DHDH C1orf56 GREB1L ZNF285 CPB1 CIDEB ARHGEF10 LRP2BP PRDM12 MROH7 CFP ADAMTS8 NACA2 CD9 ITGB4 ADM2 HPR PKD1L2 XPOT SLC25A27 POU2AF3 TMIGD3 TRHDE DPEP2 QPRT MADCAM1 PRRT4 AQP5 CXCL12 KLHL35 NME8 RUBCNL HHEX RPL5 SNTA1 FGF7 TMEM179 CCNB3 NT5DC2 AOAH OPRL1 SYNE3 SLCO2B1 C3orf80 RGCC NANOS1 SPATA12 IL17RB CFAP95 CCDC7 KCNJ14 FLNC MYLIP SLC30A2 VAMP1 CASTOR1 NKX6-2 MMD ST8SIA5 DCAKD L1CAM TPPP3 SEMA3B CD1C SORBS3 PGM5 COX8C ZNF366 MAEL CLDN9 CABLES1 NINJ2 SAMD11 CASS4 CNRIP1 MISP3 CABYR SSBP3 ARRDC4 NDRG1 PRSS48 IL16 MFSD2A IGF1 PDE6B HSPB7 HHATL ANGPTL2 GPRC5A PI16 RAB39B MAP1LC3A COL11A2 RBP4 PLAAT5 ALDH2 TOGARAM2 PPM1E GABRA3 DNER FGL1 WNT4 TMEM37 RAD9B PMEPA1 MCOLN3 EPHX1 CFAP276 FAM178B TFRC NT5M NFIL3 F2RL3 MORN5 TSC22D1 ROM1 CERK LCN15 ERMP1 ASB1 MIOX AGAP1 RTN4R LY86 GPR179 LRRC70 PLCD3 GPR155 FGF22 CLEC11A MAL RNASE2 MRC1 GLIPR1L2 CAMK2N2 CDK19 EVI2A SHB XBP1 DRC11L SYBU IL10 DMBT1 ADAM11 TEKTIP1 CSF1R PHGDH LRFN1 TRIM47 ADRB2 FBXO25 CRIP3 ABCB9 PPARG LYVE1 CLSTN2 ABCC3 STXBP6 KIAA1614 COPZ2 RNASE3 CD36 HPGDS DNAH2 TMEM145 CTSF NLRP1 ERP27 SLPI MAGEH1 FBXO27 CLTCL1 NKX2-4 THEM6 LYZ MYC EFCC1 CLEC18A HS3ST2 FCAMR PRCD SLC6A8 TCEAL7 PDE8B TREML1 TYRO3 CHCHD10 GJC3 FABP6 VEGFA BEX2 GPR137B PIGZ ARHGDIG CCL23 PWP2 KCNH1 APBA1 RAB37 TBC1D8 GPNMB RPL26 HMGN5 HSPA2 VEGFD ELN PPL NIBAN1 SFTPC LRRC39 FOLR2 COL23A1 CFAP61 GASK1B MS4A6A FCGR2B TCEAL5 TP53INP2 CYP39A1 DNAH17 AZGP1 GREM1 NECAB2 IFITM10 KCNH3 LSMEM2 VWCE ELAPOR1 EEPD1 DNAJC22 FIBCD1 CHI3L2 VKORC1 ARID3C MLF1 NDP RHOB GSTM3 FXYD4 DAPK2 ANGPT2 MS4A4A BOK MINDY1 TLR5 TRIQK NPIPB6 P4HA2 GALNT15 ATP13A4 C2orf92 HAGHL OVGP1 KCNK7 KLHL31 ZNF708 TFCP2L1 DIRAS1 RETSAT C2orf72 VNN2 BTBD16 ANXA9 MS4A4E ABCC8 THBD S100A9 STEAP3 PSG1 BRINP2 EGFL8 PPP1R3G CYB5R2 LPL ZNF774 EFNA3 CERS1 VWF DTX1 FNDC4 GUCY1B1 TFAP4 KIRREL2 PABPC4 NXF3 SLA CES3 NOTCH4 CHCT1 FRRS1L WFDC2 SPNS2 CLGN RPS17 RASGRP3 LRP11 ASIC1 HR PDE1A SHISA3 TLL2 YPEL1 GOLGA6L9 NPC1L1 CDC42EP1 TNFRSF10D ZCWPW2 EXOSC5 ACKR2 RPL23 PTPRM SYT3 THEMIS FCHO1 AK1 PAPPA2 ANO4 AMDHD1 TMEM117 TMPRSS9 ERMN S100A4 DIPK2B SPTBN2 TMEM121B TFR2 RNF112 CRYAB SCN2B TREM2 FN3K SLC35F3 RMND5A POU2F2 ARHGEF4 DDIT4 RGS9BP NUDT8 NDRG2 HRH2 CMTM4 PRSS53 CGREF1 SLC18B1 FAM133A NPTXR CNPY3 HEBP1 KHK EBF4 TBXA2R BMP1 CD163L1 COL9A3 F12 SLC7A5 SLC25A48 LHPP FLYWCH2 SNORC BNC1 KCNJ5 MC5R MYH7B KCNC3 CAPS GPT RNF183 POU2AF1 PLXND1 MYLK FCGBP CAMKK1 FETUB SLC24A4 HHLA2 HAMP ABLIM2 CSTA GGTA1 EFEMP1 PLPP4 CHRNA6 MATN4 IRX1 DGKD NLRP12 DRAM2 MOCOS B4GALNT4 GSTO2 RASA4 KANK2 HBEGF SMYD1 CD28 PACSIN3 DSCAM ZBTB7C TP53TG5 HNMT KLF15 FOXN3 PYGL C1QL1 CLDND2 KRT6B CLN8 SLX1B TRIM63 PCDHB6 JPH4
Column: 12974_2026_3753_MOESM1_ESM.xlsx-Sheet_4_IFNG_pvalue_FC-Symbol_2

Genes (1454): CHMP4C PLEKHG3 DMRTA2 SELENOV OR52B4 SERTAD1 RSAD2 TDRD7 OAS3 OAS1 ZNF618 SLC51A EFHD1 TMEM35B SQOR LRCH2 GBP1 TIGD3 MAPK8IP2 FAT2 CHRNA5 SNAI1 CMTR1 HFE CYP26B1 SPTA1 L3MBTL4 PRDM1 FSIP1 SAMD12 NOD1 CNP VANGL2 PPM1K MYOT TIFA NOS2 NFKBIE PALM2AKAP2 NIPAL1 ZNF697 EPSTI1 METTL9 CACNA2D1 TMEM63A SRL ADRB1 FICD ADAMTS6 RMDN3 WDR25 SWT1 FBXL7 SLC17A6 MOV10 S100A16 STIM2 ZNF281 ASS1 DDX60 GUCA1A GPRASP1 CCDC30 PLN GMPR STAT4 ARF3 STX11 PROSER2 CLVS1 KIR2DL4 RAMP3 TFAP2C BTG1 CBLN3 NAMPT ZNF804A CCNA1 RNF31 NCDN NOCT IFIT2 CCL7 SLC2A12 TSFM OTUD7B ICAM4 BTN3A1 TRIM33 PTGER2 NRG2 CD80 NIM1K EID3 TAP2 CXCL3 PITX1 NFKB2 N4BP2L1 RNF213 CRISPLD2 TMEM179B RNF149 PTGES LRRC8B CYP1B1 EDEM1 NUB1 ATF3 CGAS DNAJC15 ELK4 DNAJA1 HCAR3 CALD1 EFHC2 PLEK EMC2 BBX USP11 CSRNP2 IFITM3 PHLDA2 UNC5C TSPAN5 LATS2 ABCA9 DCBLD1 GNG11 WBP4 RHEBL1 PHF11 EIF4E3 GRM3 HDX PCNX1 GLDN PPA1 CYRIA ZNF385B CNIH4 SRPK2 FAS ATXN7 ABCC11 KIF13A RBCK1 DTNB IRF3 CCDC116 DTX2 SPSB1 SLAMF7 ISM2 POLB SLC13A3 HELZ2 TVP23A PSME2 XPNPEP1 IGSF22 IFIH1 ITGA2 MVP GABARAPL1 SEPHS2 C1RL C4A KLK2 TMPRSS13 HOMEZ MYT1 SAT1 BHLHE22 FAM107B GJD3 SCYL3 MAFF KAT6B SOX21 UBR2 B3GALT2 IFI30 TNFAIP3 RGPD1 SSUH2 MTCL3 GALNT3 GYPC DENND5A MUC16 ELK1 LPXN WARS1 MICALL2 PIK3R3 TF DDO CTRL IFIT1 ARID4B CD38 RAMP1 HCAR1 SMARCA5 DGKH PSRC1 PSEN2 FAM89A ATP1B1 NSG2 TIA1 PSMA6 RAB20 OR52N4 CITED4 METTL1 MCL1 KBTBD4 GBP4 FAM171B SRGN KCNIP2 SP110 BCL6B APOL5 PLEKHA4 COXFA4L3 CDCP1 GIMAP2 PRR4 FBXL14 MYO1G PDIA3 RND1 INPP1 HPD PROCR ARHGAP29 C1orf105 EXOC3L4 ANKRD33B ZBTB22 WDR49 BST2 H2AC18 TSHZ2 SCG3 TBC1D22B VCAM1 PRKCQ CXCL8 NMI NEBL FAM177A1 LAMC2 NEXN H2AC19 KIAA0408 NUAK2 ZNF277 PDE4D PLGRKT CSPG5 PSMA5 MAB21L1 IGFLR1 BCAR1 TMEM135 TM7SF2 H2BC21 TNFSF13B FDCSP CASP7 ZNF620 MT1M IL17RC B3GNT5 SCARF1 IL3RA XRN1 LAMB3 SYCP2 CALHM6 FAM209A IL2RA MSC CCDC148 FREM1 APOL3 PRRG4 IFIT3 CHMP5 OAF CHD5 DDHD1 HLA-DOB SLC50A1 IL1RN PIM1 IFIT1B LPGAT1 SLC25A28 HIVEP2 KIF25 CYP3A7 TAGAP TCAF2 ABTB3 CHODL HMSD HLA-G B4GALT1 DLG3 KIF17 LGI4 TNFAIP2 ZNF775 CTNNBL1 SERPINI2 TMEM38B NEUROG2 GPBP1 LTA SLC6A1 CDON CIITA UBD ZBTB42 ZNF438 RUNX3 LCP2 MOB3C PROB1 SLC6A12 VIL1 MAP2K3 BLVRA KLF5 FNDC7 CYP21A2 RBM11 MRAS NEU4 FAM20A PML IFI27 GPR139 ADCY10 IFITM1 MST1R APOO LRTM2 GTPBP1 NDUFA9 TMOD1 RNF122 COL6A6 IPO4 FAM111A RASGRP1 CPEB3 REC8 LYPD1 PMAIP1 TLNRD1 PCDH17 ZC4H2 FAM209B CDKN2A HERC6 RDH14 PPP2R1B NRN1 CRB2 TRIM25 KCNIP4 CCR3 CSAG1 TNFSF14 SYNC MEFV VMA22 LIMK2 RNF43 RUNX1T1 EAF1 S1PR3 SVOPL ANGPT1 ATP10B PARP9 SIMC1 MICA ISG20 CTSS PTGS2 B2M IL1A VRK2 MEI1 CBR3 COLEC11 PSMB9 GDPD1 SULF2 LRRC32 SPINT1 SNX10 HMGCS1 CEACAM19 CX3CL1 NRIP2 HAPLN3 FRMD3 CDKN1C PCDHA2 MDK NLRC5 LRRTM2 GLS2 LDOC1 H4C16 EGR4 CDC42EP2 ANKRD29 CDO1 CCL20 ADAMTS4 PDE4B XKR8 PSME1 IL34 MUC5B HLA-DQA1 MYBPC2 MX1 ZDHHC23 DEPDC7 DND1 ANKRD22 ANKRD18B NSUN7 TAP1 SBK3 SYTL3 MMAA CD47 RILPL2 PPIF IL33R PDSS1 CYP2D6 ELMO2 RIMS2 RGS6 ZFHX4 CIART ABL2 GBP6 IRF4 MITD1 IL6 RNF19B TEX29 KPNA5 APOBEC3D OR2I1 ANO9 N4BP3 BCL11A EMILIN3 HLA-E AP5B1 LYSMD2 PPFIBP1 TSHZ3 PLCB4 FDX1 DIPK1A C17orf107 TRIM72 MTHFD1 CADPS2 ANTXR2 ICOS PDCD1LG2 LRFN5 FANCL TMEM79 RAB30 NPAS3 HRCT1 C20orf202 SP140L TMEM208 SEMA4A ABCC9 CSF2 RAB4B SYNE2 INSIG2 RICTOR WHRN RFTN1 SDSL SEMA6B BCL2L14 DAPP1 DHX58 ANKRD1 CASP1 HK2 CERKL KCTD17 LAP3 SPHK1 SSTR2 NRK ATP6V1H RASGEF1B TESK2 SAMD9L BLOC1S3 PLAAT2 SAA2 MIER1 KHDRBS2 NRG3 SPATA1 ADAMTS17 EPGN SPPL2A DHTKD1 JAK2 NXT2 PSMA4 SYT12 MT2A RIPOR2 SASH1 SLC25A22 TMPRSS3 RTKN GRIPAP1 MORC3 GRIN3A RHBDF2 TGFB3 SMPD1 ACOT9 SOCS1 GPR39 ZSCAN16 SLC30A4-AS1 ATP6V1G1 CAPS2 MT1A UTS2R CTTN FCER2 TNFSF10 RAB27B MT1E ANKRD66 OGFR STOML1 LMAN2L CFLAR PAX5 AMER1 FRMPD3 PPP2R2A HYCC2 RHOU RIPK2 PARP10 AGBL2 PAPLN CSF2RB THPO RGN ETV6 EPOP BTN3A3 SNTB2 OTUD4 KYNU RHOH C5orf15 CCDC73 SLCO4A1 NPTX1 HLA-DQA2 DEGS2 RSPO2 BCO1 CNTNAP3 JAM2 SOX2 CD69 PLEKHN1 WDFY1 PABIR3 KCNA1 HCAR2 HMGA1 SFRP1 C3orf38 NEMP1 CNTLN VXN ANKRD45 ASAP3 EIF2AK2 NHS SIK1 SYT4 PABPC1L2A RAB28 STX4 C21orf91 SRSF12 ZNF713 SLC17A8 YEATS2 SLC12A3 RHBDL2 ORM2 GEM BATF2 KDM6A RALB HEATR9 MYO3B CCDC184 KLHL3 VAMP5 FBXO39 FST CCL8 DNAJC1 SEMA6A S100A2 SEMA3C ACOX3 GOLM1 RELB BASP1 CXCL11 ATG2A ACHE RND3 DYRK3 DDX25 SOAT1 CNTNAP3B HERC5 A4GALT CD74 CKAP4 PARP8 MYEOV NIBAN2 PLLP HLA-DPA1 GRAMD2B ZNFX1 MMP14 TCF24 FGF1 PRRX2 COLQ SP140 SECTM1 MICB RNF24 H2BC18 SPATA13 TCHH MYOF PROKR1 NR1H3 MFSD2B GADD45G VWA3B ACSL1 SHISA5 PSTPIP2 BEGAIN RTP4 GSDMD NME9 IL18BP TMEM139 POU3F3 PLSCR4 SKIDA1 RIGI IL36RN TMEM63B RNF19A IDO2 SSPN MYO18B NRG1 CDC42SE1 CFAP54 IFNLR1 UBXN4 IHH ZDHHC13 PHYHIPL ADAR SMCO2 PAOX MMP1 BAZ2A NMUR2 NTRK1 ARID5A CLDN1 PRRT2 ADM FABP4 RRAD ITGA1 KRT7 ITPRIP BTN3A2 NCAM2 ACTR6 MRPL44 TRIM22 PSMB10 ABCA8 KIF19 GZMB TAPBPL SAV1 CXCL2 NPR2 STAT1 SLITRK1 APOBEC3A SLC12A7 ABHD16A CLIC6 AIPL1 L3HYPDH GBP2 DYNLT1 CGB7 GUK1 BATF3 LAD1 LTK CCDC102A CLSTN3 SLC25A25 C12orf76 TMEM150C PLIN5 STX1B LGALS14 SCPEP1 ARHGEF28 ZBBX EGR2 AMOTL2 MAP7 RSU1 SLC9A1 GCH1 CTSO CCDC68 NWD2 BSPRY DAAM2 NECTIN4 TLR3 POMP GIMAP8 SERPINI1 ZC2HC1C DCAF4L1 IL27 CYP2E1 ECHDC1 BAK1 MOBP IRF1 BOC ADARB2 NOMO1 FGF13 LHFPL1 NRXN3 CAMK2A ZC3HAV1 C11orf24 RMC1 FANCF SERPING1 TSPAN3 KCNT2 XKR6 DTX4 HAS2 ETV7 RBP5 ELF4 JUNB DUSP2 PPP1R16B ELOVL7 BIRC3 TGM2 ELOVL3 PRSS41 ZSCAN5B TDRD12 LRRC66 PRPH FAM107A IGFBP4 OPTN TMX1 CEP57L1 NSUN3 HLA-DPB1 CACHD1 RAB23 ARMC9 LAMA3 SP100 CFTR KCNK4 IL32 ASPA ADORA2A PNRC1 ARHGEF38 CKMT1A NEURL3 IDO1 PRDM16 NOS1 SV2C KIAA0040 TMEM171 CFAP161 BTG3 RGS1 STUM WNT5B OGFRL1 SLC6A13 C1QTNF9 RAPSN PTPRT CLCN2 MEP1A CMPK2 HS3ST3B1 ACKR3 SOD2 METTL24 FOLH1 TBK1 KCNE1 FAT4 CD5L ERICH3 NT5DC3 HELB APOL2 STAP1 TRANK1 KBTBD6 PRDM8 CEP162 RNF181 WTAP LRTM3 SLC7A2 RFX5 ISOC1 FBLN5 STAP2 MMP25 TMEM140 SPDEF TNFRSF12A SPATA24 FBXO6 PRDM2 TMSB10 OTUD1 TRAF1 SCN11A ATF5 MREG KCNJ8 LAMP3 PUM3 TMEM170A CYP2J2 CCDC85C NRTN CYP27B1 RRAS HLA-C SCO1 GRAMD1C TSC22D2 TRIM21 PLEKHO1 ACOD1 SKOR1 LMTK2 TRAM1L1 EPS8L2 P2RY14 TRIM26 PSMB3 IRF2 KREMEN1 CACNG3 HLA-DRA WDR41 ARMH1 PPIC PRKAR2B OR1F1 MEIS1 ZCCHC2 CD83 TAGLN2 MROH9 C1QTNF1 ACKR4 MAX PRDM6 CREM SCO2 CLEC4E CYSLTR2 ZNF267 PCDHA4 VASN BEST3 PPP1R36 SHISAL1 FAM124A NFKBIA CCDC50 MAP3K15 GK3 OFD1 LRRK2 MSTN CA13 RGS9 PDLIM4 ARAP2 CFB SERPINE3 CHRNB1 NCOA7 AIFM2 C6orf141 DAB2IP MAJIN GIMAP4 S100A14 TCEAL2 ALAS1 KCNE5 VEGFC CAMK1G TRIM56 CISH HLA-F FHDC1 BMP6 CNOT2 LRRC4C TNFRSF10A L3MBTL3 ARHGAP10 EXOC3L1 PRKCG CD274 NFKBIB GNG8 TCTN2 CYP1A1 C20orf141 TMEM92 IFI44L H4C8 KLK10 RAB24 ZC3H12A TAL2 ST3GAL5 FGF2 CP KCNA3 SYNGR3 USP42 ANO2 ZNF711 APOBEC3G RASSF3 PLIN4 ITK GSTK1 EPB41L4A POU3F2 GNS PSMA2 SLC37A1 IER3 LGALS13 TBX21 AMZ1 HES4 SRC CFAP70 CALM1 DUSP26 AKIRIN2 BAZ1A PIM3 IL31RA NOL4 RNF114 RBM43 GOLGA7 ZC3H12C FAM177B CLEC6A MTG1 JAG1 CR1L ITPRID2 NHLRC1 CABP1 KCP TNFSF15 TENT5A TICAM2 SOCS3 DECR1 UBR1 DCHS2 STX17 GJA4 ZBTB18 PLEKHS1 RUFY4 H2BC12 PBX4 RAB9A IKZF2 TUBA4A CD40 LENG1 PLAAT4 UBB SAP30 TRIM5 SRPK3 HSH2D DLAT CASP4 NRBP1 IL12A PCDH18 IFI6 CITED1 SHFL ARHGEF5 CLEC4D CA11 LAMA1 OSM FAM241A ELAVL4 ANKRD65 GLIPR2 CYLD LIMK1 SPOCD1 BBS12 ERC2 SGCE ERAP2 OASL NTNG2 N4BP1 HPN RIC3 SLC35D3 GUCY1A1 SDC4 TNFAIP6 ARL5B PNPLA1 BCL2A1 MUC1 AP1S3 ODAPH CCR7 TRAF3IP2 HIC1 P2RX7 TNFRSF4 NFE2L3 NPR1 SBNO2 KIAA1755 ABCA10 CYTIP MDGA1 KIAA1958 IFIT5 LYPD5 DDX60L ARL9 CHCT1 CD46 SZRD1 STAMBPL1 RBMXL1 ISG15 PLS3 IFI27L1 BANK1 SELE CTLA4 STAT2 ZNF432 PARP3 FLT4 EIF5A SIPA1L1 MFSD12 CXCR5 NT5C3A RAD9A TEAD2 DTX3L PSMB2 LSR CASP10 USP15 GOLGA8B HEXD SLC5A8 CASZ1 ILDR1 EXPH5 FAM162B TNIP1 LGALS3BP TFPI2 DPYS RFC1 LRIG3 MYH16 AGMO C4B MAT2B ZFAND4 USF1 GP1BA HNF4G VPS9D1 SCEL TBKBP1 COQ10B IL22RA1 MOB3B P2RX5 CLIC3 DES IL33 NKAPL NRIP3 TBC1D19 AK4 NAV3 AIM2 KCTD14 CCL15 TOP1 PLSCR1 KLHDC7B ZNF827 ZNRF1 C1S CDK20 MGAT3 SPMAP2L HLA-B RSPO3 DGAT2 CCSAP NUCB1 PARP12 SYNPO RORB RHBG CHN1 SAMD9 UBE2Z MPZL1 CCDC134 CXCL9 DUSP16 RFTN2 GIMAP5 TRAPPC3L CKMT1B DNPEP NAPA UBC USP18 CHRD BTBD17 ABCB11 TREX1 OPALIN GPR157 GABRA2 B4GALT5 MORN3 WNT5A SOX13 PAQR8 BTN2A1 SMCO4 S100A1 YAP1 FAM78B RDX ITGB7 CDK17 CCDC71L VCPIP1 SYNPO2 MBD5 DUSP29 TRAF2 PDZRN4 NNMT DUSP1 SGCB TMEM217 NOD2 ICAM1 RAPGEF2 SH2D3A MLKL CEACAM1 STXBP1 SCUBE2 DRC4 KLK4 FAM47E-STBD1 RMI2 UBE2L6 S100A3 H3C6 AVPI1 GLI3 NINJ1 TNFRSF18 EDEM2 RCN1 C1orf159 PTPN7 SEMA4B CFH PIK3C2B CBLN2 ABHD5 AASS TNF KRT8 DCC CALCOCO2 LRRC27 PCDH9 TMEM74 TRPC4 ZBP1 PDZK1 WNT10B CDC42EP5 PLAUR C2orf66 CALHM5 RUBCN APOL6 TMEM132A RPS6KA5 TMEFF2 EXT1 MRPS18A LRRC61 TENT5C GBP7 ERAP1 SPOCK3 OVOL1 LGALS2 ODF2L ZNF311 DOP1A CCL5 TRABD2A APOBEC3F ZNF334 XAF1 HHAT DOCK9 GALNT8 GBP5 DESI1 CREB5 SERPINB7 XIRP1 ADGRG2 FGB OAS2 ASCL2 TANK SUSD6 MSRB1 PARP14 ART3 GNA13 HSBP1L1 MAB21L3 CXCL10 TXN HES2 TNFRSF9 TYMP G0S2 HMX1 SRRM3 INHBA UPB1 FLT3LG AGPAT3 JADE2 C1R RABGAP1L AHRR SFMBT2 LAG3 RFFL H3-5 PSMA3 C19orf12 CLEC10A NR4A3 KLHDC9 F7 APOL1 WDR45 TTC39A DNAAF1 FKBP11 ABCD1 IRF7 CDC42SE2 RARG KARS1 CNKSR3 IRAK2 ZBTB17 TRIM69 LACTB IL15 GBP3 ZPLD1 ADAMTS18 MMP19 PSMB8 NBN TJP3 S100A13 GCNT4 EGLN3 RASD2 SPIB GGT5 SP5 CSF1 IL15RA TMCO4 ASPHD2 RAB8B IFI44 PPP1R1A HSD3B7 NKX3-1 APOL4 FKBPL LARGE2 C8G COLEC10 CCRL2 GSTO1 MAP4K5 SEMA3F NUDCD1 SPAAR HLA-A CCDC160 NME5 PARD3 EGR3 NECTIN2 HTRA3 TMEM60 IFI35 ATP10A RELA CSF3 SSTR1 TRAFD1 TAPBP TIPARP ASAH2B IRF9 DCP1A LRRC38 HARS1 AFAP1L2 FNTA SLC25A18 BMAL2 RALA DUSP5 SDHA UGCG PLEKHF1
Column: 12974_2026_3753_MOESM1_ESM.xlsx-Sheet_6_Comb_pvalue_FC-Symbol_1

Paper: PMC13088765 (part 1 of 2)
